Gene lists read by software from the paper's tables and supplementary files (Rummagene). Names were converted to human gene symbols, whatever the organism studied; row order is not kept.

Genes (17): PDGFRA, RET, WRN, MEN1, BLM, ACD, SDHA, TMC6, KIT, NF1, CDK12, SMARCE1, GATA2, DDB2, PTEN, FANCF, ERCC2
Column: szae010_suppl_supplementary_tables_2.docx-0-Supplementary_table_2_Expanded_hereditary_cancer_panel_264_genes

Genes (17): DDX41, MET, ERCC3, GLMN, FANCG, WT1, RFWD3, SDHAF2, AIP, SOS1, TMC8, PTPN11, KLLN, CDK4, BMPR1A, NF2, PDGFRB
Column: szae010_suppl_supplementary_tables_2.docx-0-Supplementary_table_2_Expanded_hereditary_cancer_panel_264_genes_1

Genes (17): RHBDF2, FANCI, BPGM, NHP2, RABL3, AKT1, KRAS, SPRTN, TMEM127, CDKN1B, GNAS, MITF, ERCC4, DICER1, WWOX, PHOX2B, SDHB
Column: szae010_suppl_supplementary_tables_2.docx-0-Supplementary_table_2_Expanded_hereditary_cancer_panel_264_genes_2

Genes (17): SDHC, DIS3L2, MLH1, FANCL, NME1, BRAF, ERCC5, PIK3CA, ALK, LAPTM5, RAD50, SRP54, TOP3A, RMI2, CDKN1C, XIAP, GPC3
Column: szae010_suppl_supplementary_tables_2.docx-0-Supplementary_table_2_Expanded_hereditary_cancer_panel_264_genes_3

Genes (17): PMS2, BRCA1, HCLS1, LDAH, ANKRD26, DKC1, XPA, ERCC6, SRP72, RAD51, CDKN2A, RNASEL, MLH3, SDHD, FANCM, NOP10, TP53
Column: szae010_suppl_supplementary_tables_2.docx-0-Supplementary_table_2_Expanded_hereditary_cancer_panel_264_genes_4

Genes (17): HIF3A, MMP1, XPC, TPCN2, DLST, LIG4, ERCC6L2, RNF139, POLD1, RAD51B, APC, FAS, CEBPA, BRCA2, SEC23B, NRAS, STAT3
Column: szae010_suppl_supplementary_tables_2.docx-0-Supplementary_table_2_Expanded_hereditary_cancer_panel_264_genes_5

Genes (17): NSD1, RAD51C, LZTR1, FASLG, HNF1A, CEP57, TRIM28, ARMC5, POLE, ETV6, STK11, XRCC2, RNF43, SETBP1, MNX1, BRIP1, DNAJC21
Column: szae010_suppl_supplementary_tables_2.docx-0-Supplementary_table_2_Expanded_hereditary_cancer_panel_264_genes_6

Genes (17): ASCL1, FBXW7, NTHL1, DNMT3B, ZNF687, POLH, HNF1B, TRIP13, CHEK1, EXT1, MRE11, RPS20, MAD2L2, SH2B3, BUB1B, SUFU, RAD51D
Column: szae010_suppl_supplementary_tables_2.docx-0-Supplementary_table_2_Expanded_hereditary_cancer_panel_264_genes_7

Genes (15): POT1, SH2D1A, FGFR1, NTRK1, CHEK2, RRAS, HOXB13, RAD54L, MAGT1, DOCK8, EXT2, ASXL1, MSH2, CABLES1, TSC1
Column: szae010_suppl_supplementary_tables_2.docx-0-Supplementary_table_2_Expanded_hereditary_cancer_panel_264_genes_8

Genes (16): PPP2R2A, TSC2, CASP10, EDN3, NYNRIN, HRAS, RSPO1, CREBBP, MSH3, EZH2, FH, ATM, SHOC2, MAP2K1, RAF1, TERF2IP
Column: szae010_suppl_supplementary_tables_2.docx-0-Supplementary_table_2_Expanded_hereditary_cancer_panel_264_genes_9

Genes (16): SLC25A11, TERT, CASP9, MAP2K2, MSH6, CSF3R, RTEL1, ATP4A, IPMK, FIBP, PPP2R3B, EFL1, RASA2, OS9, UBE2T, FAN1
Column: szae010_suppl_supplementary_tables_2.docx-0-Supplementary_table_2_Expanded_hereditary_cancer_panel_264_genes_10

Genes (16): CBL, PALB2, ATR, FLCN, MAP3K1, USP8, JAG1, RASAL1, RUNX1, MSR1, PRF1, CTC1, SLX4, FANCA, TET2, EGFR
Column: szae010_suppl_supplementary_tables_2.docx-0-Supplementary_table_2_Expanded_hereditary_cancer_panel_264_genes_11

Genes (16): CTNNA1, VHL, SMAD4, PRKAR1A, CD70, FOXE1, MAX, TEX15, AXIN2, PARN, EGLN1, FANCB, JAK2, SAMD9, RB1, MTAP
Column: szae010_suppl_supplementary_tables_2.docx-0-Supplementary_table_2_Expanded_hereditary_cancer_panel_264_genes_12

Genes (16): TGFBR2, PAX5, EGLN2, CTNNB1, KDM1A, BAP1, SMARCA4, SAMD9L, WAS, G6PC1, MUTYH, RBBP6, FANCC, PSMC3IP, CDC73, MBD4
Column: szae010_suppl_supplementary_tables_2.docx-0-Supplementary_table_2_Expanded_hereditary_cancer_panel_264_genes_13

Genes (16): RECQL, FANCD2, PTCH1, KDM3B, CTR9, MYCN, MCM4, GALNT12, SASH1, EPAS1, PBRM1, BARD1, WIPF1, CDH1, THSD1, SMARCAD1
Column: szae010_suppl_supplementary_tables_2.docx-0-Supplementary_table_2_Expanded_hereditary_cancer_panel_264_genes_14

Genes (16): GATA1, MDH2, KIF1B, FANCE, PTCH2, CYLD, BDNF, TINF2, PDGFB, NBN, RECQL4, WRAP53, CDH23, SMARCB1, EPCAM, SBDS
Column: szae010_suppl_supplementary_tables_2.docx-0-Supplementary_table_2_Expanded_hereditary_cancer_panel_264_genes_15

Paper: PMC11092272
